Paper: PMC3986100
Gene lists read by software from the paper's tables and supplementary files (Rummagene). Names were converted to human gene symbols, whatever the organism studied; row order is not kept.

Column: pone.0094476.s006.xlsx-Sheet1-Table_S2_Primer_sequences_used_for_qPCR
Caption: in an Applied Biosystems 7900HT Fast Real-Time PCR System. Primer sequences are listed in **Table S2**  Primer sequences used for qPCR. (XLSX)  Click here for additional data file
Genes (21): ADAM23, ANXA1, APOC1, ATR, CCNB2, CD44, CHEK1, FAS, ITGA11, ITGA3, MTSS1, ORC4, PROM1, PSMA4, PTPRC, RAD17, RAD51, SNCA, SST, TDG, TSPAN8

Column: pone.0094476.pdf-1-Gene
Genes (5): CALB2, CYP1B1, IL7R, RARRES2, TIMP3
